Source: Rummagene, which extracts columns of genes from supplementary tables. Genes are given as human symbols even where the study used another organism, and not in the table's order.

Genes (435): A3GALT2 ABCA1 ABCA7 ABCC9 ABCG2 ABO ACE ACKR4 ACOD1 ADAMTSL3 ADARB1 ADGRE2 ADGRG2 ADGRL2 ADTRP AFAP1L1 AGPAT4 AK4 AKAP5 AKT3 AMY2B ANGPTL5 ANKLE1 ANO7 ANO9 ANXA8L1 AOAH APBB1IP APLN APOBEC3G ARHGAP11A ARHGEF6 ARL6IP4 ARVCF ASIC3 ASRGL1 ATG16L2 ATP10A AZIN2 B4GALNT1 BRICD5 C8orf34 C8orf88 CA2 CACNA1F CACNA2D1 CACNB1 CALCRL CALHM5 CALHM6 CARD11 CATSPERG CCBE1 CCDC159 CCDC192 CCDC7 CCDC73 CCL3 CCL4 CCL8 CCNO CCR1 CCR5 CCRL2 CCZ1B CD163 CD180 CD200R1 CD244 CD300A CD300E CD300LB CD33 CD36 CD68 CD80 CD84 CD86 CD8B2 CDH13 CDH6 CELSR3 CENPV CEP295NL CETP CHRFAM7A CHRM5 CHST11 CHST4 CLDN9 CLEC1A CLEC6A CLSPN CMKLR1 CORT CRACR2B CRIP1 CRYBB1 CRYGS CSPG4 CX3CR1 CXCL10 CYP2D7 DCLK3 DCST1 DDR2 DENND2A DIAPH2 DIPK2B DLX4 DNAH17 DNASE1L2 DOCK2 DOCK4 DPF3 DPP10 DSE DYSF EDIL3 EMX1 ENDOU ENPEP EPB41L2 EPB41L3 EPOR EPSTI1 EYA4 FAM111B FAM209B FAM221A FAM229A FAM86B2 FASLG FAT2 FBXL7 FBXO41 FCGR1A FGL2 FIBCD1 FOXC1 FOXD4 FOXF1 FRMD4A FSCN2 GABRB3 GBP5 GDF6 GET4 GIMAP8 GJC1 GNAI1 GNB1L GNGT2 GNLY GNRH1 GOLGA7B GPR146 GPR17 GPR34 GPR65 GPR84 GPRIN3 GRIN1 GRM1 GUCY2C HKDC1 HMGN5 HOXC9 HOXD3 HPX HRH2 HS3ST3B1 HSD17B2 HSD17B3 HSPA12A HSPA12B HTR7 ICOS IFIT2 IL12RB1 IL18R1 IL19 IL1B IL20RB IL21R IL27 IL4I1 IMPG2 IQGAP2 IRX1 ITGA4 ITGB7 KCNJ4 KCNK13 KCNMA1 KHDC1 KIAA1549L KIF12 KIF9 KLC3 KLHL35 KLRC1 KLRC3 KLRF1 KMO KNL1 KRT36 LAG3 LAMA1 LDB2 LDLRAD3 LEMD1 LEPR LILRA1 LILRA6 LILRB1 LILRB2 LILRB3 LILRB4 LIME1 LIPG LOX LRRC3C LRRC56 LRRC75B LY6K MAMDC4 MAP1B MAP2K6 MATK MCC MCIDAS MCMDC2 MED12L MEFV MILR1 MIPOL1 MITF MMP12 MPIG6B MSC MSTN MT3 MUC15 MYCT1 MYZAP NBPF11 NCKAP5 NCR1 NEDD4 NEIL1 NHSL2 NID2 NINL NKAPL NLGN4X NLRP7 NOD2 NOVA2 NOXA1 NPBWR1 NPEPL1 NPIPB3 NPR3 NPY4R NRG1 NT5M OCM OVGP1 P2RX7 P2RY1 PABPC1L PABPC4L PABPC5 PALM2AKAP2 PANX2 PBX4 PCDH10 PCDH17 PCDH20 PDCD1LG2 PDE11A PDE4B PEAR1 PGBD5 PGGHG PHEX PHLDB2 PIK3AP1 PIK3R6 PIP4P2 PKIA PKIB PLA1A PLA2G6 PLCD3 PLCH2 PLCXD2 PLOD2 PODXL2 POPDC1 POTEG PPARGC1B PPP2R2B PRELID3A PROZ PRR22 PRSS53 PTAFR PTGES3L-AARSD1 PTGS1 PTPN22 PTPRB PTPRN PTPRO PTX4 RAB33A RAET1E RAPGEF4 RASGRP1 RBBP8NL REM2 RETREG1 RGPD8 RHOXF1 ROBO4 RPA4 RSAD2 RTP4 RYR1 S1PR5 SAA1 SAA2 SACK1B SAMD3 SAMSN1 SAPCD1 SATB1 SCART1 SCN11A SCN2A SEMA3D SEMA6A SFMBT2 SH3GL2 SHCBP1 SIGLEC1 SIGLEC10 SIGLEC7 SIGLEC8 SIPA1L2 SLC16A1 SLC16A11 SLC16A6 SLC16A7 SLC18A2 SLC1A3 SLC25A29 SLC26A2 SLC26A4 SLC2A9 SLC36A1 SLC37A2 SLC9A9 SMOC1 SNCA SNX20 SOCS2 SOX7 SPDEF SPECC1 SRCIN1 SSTR1 STC1 STX11 STXBP6 SUCNR1 SVEP1 TAL1 TAS2R14 TBX3 TCF4 TEK TFEC THBD TICAM2 TLL1 TLR1 TLR3 TLR6 TLR7 TLX2 TMED7 TMEM184A TMEM200A TMEM278 TMEM52 TNF TNFSF18 TNFSF4 TNNI3 TPO TRAPPC3L TREX1 TREX2 TRIM3 TRIM58 TRIM74 TRPC3 TRPM8 TSGA10 TSLP TSPAN7 TTC6 UBASH3B UCN VAV3 VGLL3 WDR17 WSCD1 XAF1 XCL2 ZBTB20 ZC3H12C ZCWPW2 ZEB2 ZFHX4 ZFPM2 ZGLP1 ZNF366 ZNF423 ZNF487 ZNF774 ZNF804A ZNF90
Column: medi-102-e35481-s002.xlsx-Sheet1-Table_S2_Immune-associated_DEGs_between_MUC16MUT_and_MUC16WT_LUAD_patients

Genes (88): AK4 ANGPTL5 ANO9 ANXA8L1 ARHGAP11A ARHGEF6 ARVCF ATG16L2 AZIN2 C8orf34 CACNB1 CCDC159 CD180 CD200R1 CD300LB CD33 CD80 CD84 CHST11 CLEC1A CLSPN CX3CR1 DOCK2 DOCK4 FAM111B FAM209B FOXF1 FRMD4A GIMAP8 GNAI1 GPR146 GPR34 GPR65 HOXD3 ICOS IL20RB IQGAP2 ITGA4 ITGB7 KIAA1549L KLHL35 KNL1 LDB2 LDLRAD3 LILRB1 LOX LRRC56 LY6K MUC15 NCKAP5 NEDD4 NEIL1 NHSL2 NID2 NINL NPBWR1 PABPC1L PBX4 PDE4B PKIB PLCD3 PLOD2 RAET1E RAPGEF4 RGPD8 SACK1B SAMD3 SATB1 SCART1 SHCBP1 SLC16A1 SLC16A11 SLC18A2 SLC25A29 SLC9A9 SNX20 SPECC1 STC1 TAL1 TEK TLR7 TMED7 TRIM74 TSLP TSPAN7 ZEB2 ZNF366 ZNF90
Column: medi-102-e35481-s003.xlsx-Sheet1-Table_S3_the_100_of_497_DEGs_were_considerably_linked_to_the_OS_of_patients_analyzed_by_Cox_regression_analysis

Genes (424): ABCA6 ABCA8 ACOXL ACTN2 ADAM12 ADAMTS8 ADAMTSL3 ADGB ADGRB3 ADGRD1 ADGRE3 ADGRF4 ADGRV1 ADH1B ADH1C ADRA1A ADRB1 AFF3 AGBL1 AGTR2 ALKAL2 ALOX15 AMY2B ANGPT1 ANGPTL5 ANGPTL7 ANKFN1 ANKLE1 ANKRD66 ANKUB1 ANLN ANO2 APOBEC4 AQP4 AQP7 AR ARHGEF4 ART4 ASPA ASPM ATP1A2 B3GALT2 BEND6 BTNL9 BUB1 BUB1B C1QL1 C1QTNF7 C1orf141 C1orf87 C22orf15 C6 C6orf118 C8orf34 CA3 CA4 CACNA2D2 CAPN3 CAPSL CASP12 CASQ2 CAV3 CCDC13 CCDC180 CCDC30 CCDC39 CCL14 CCL16 CCL26 CCL7 CCR6 CD109 CD1B CD1E CD207 CD300LG CD40LG CDC25A CDC25C CDC45 CDCA2 CDCA3 CDH15 CDH26 CDHR3 CDKL2 CDO1 CENPA CENPE CFAP100 CFAP161 CFAP206 CFAP221 CFAP46 CFAP52 CFTR CHIA CHRDL1 CHRM1 CHRNA2 CIMAP3 CIMIP2B CIROZ CLDN18 CLDN2 CLEC4F CLEC9A CLSPN CMA1 CNR1 CNR2 CNTN3 COCH COL11A1 COL6A5 CPAMD8 CPB2 CREG2 CRYM CTSG CTSV CYP3A7 CYP4B1 DACH1 DAPK2 DIAPH3 DKK1 DLEC1 DLGAP5 DMBT1 DNAAF1 DNAH10 DNAH12 DNAH6 DNAH9 DNAI1 DNAI2 DNASE1L3 DNASE2B DRC3 DRC5 DTHD1 DUOX1 DUOXA1 DYNLRB2 E2F7 ECRG4 ECT2L EDA2R EDN3 ENO4 EPX ERBB4 ERCC6L ERVFRD-1 ERVMER34-1 ESCO2 ESPL1 EXO1 F11 FAM107A FAM184A FAM221B FCER1A FCER2 FCRL1 FGF14 FHL5 FOSL1 FREM2 FRMPD2 FXYD1 GAL GAP43 GAS2L2 GATA1 GDF10 GFRA1 GJB3 GKN2 GNMT GOLGA8N GP9 GPIHBP1 GPR19 GREB1L GREM1 GRIA1 GRIFIN GSTA1 GSTA2 GTSE1 GUCY1A2 HASPIN HCRTR1 HDC HEMGN HJURP HLF HMGA2 HMGCLL1 HMGCS2 HOXA10 HOXA11 HPSE2 HSD17B13 HTR1D HYDIN IGF2BP1 IGF2BP3 IGFALS IGSF10 IL11 IL12B IL1R2 IL2 IL36RN IL4 IL5RA INMT IQUB IRX2 ISL2 KCNA5 KCNE1 KCNK3 KCNRG KIAA0408 KIF14 KIF15 KIF18B KIF23 KIF4A KIF6 KLF15 KLHL32 KNL1 KRT16 KRT27 KRT6A KRT6B LEFTY2 LGI3 LMOD3 LRIT3 LRRC10B LRRC18 LRRC70 LRRC74B LRRK2 LTC4S LUZP2 LYPD3 MACROD2 MAK MALRD1 MAPK10 MAS1L MASP2 MCM10 MELK MELTF MFAP5 MFSD2B MGAT5B MMRN1 MS4A15 MS4A2 MS4A4E MT1H MTFR2 MUSK MYEOV MYH2 MYL3 MYOCD MYOZ1 MYRIP NAALAD2 NCAPG NCAPH NDC80 NEIL3 NEK10 NEK2 NFASC NKX3-2 NMUR1 NPBWR1 NR0B2 NTRK3 NUTM2A NWD1 OGN OIT3 OMG ORC1 OTC OVCH2 P2RX2 PACRG PCDH15 PCDH20 PCSK2 PDE4C PDZD2 PEBP4 PGC PGR PIMREG PKMYT1 PKNOX2 PKP2 PLA2G10 PLA2G1B PLEKHG7 PLPP4 POLQ POPDC3 PPP1R42 PRDM16 PREX2 PRG4 PRICKLE4 PRSS12 PTCHD4 PTGDR2 PTHLH PTPRT PZP RAB44 RAD54L RASGRF1 RBP2 RDM1 RFX8 RGS13 RGS22 RIC3 ROBO2 RORB RS1 RSPH4A RSPO2 RTN4RL1 RUMY1 RUMY2 RUMY3 RUMY4 RXFP1 RXRG S100A7 SBSN SCARA5 SCGB1A1 SCN11A SCN1A SCN4B SCN7A SCTR SEMA3A SERPINI2 SFTPC SGCG SGO1 SHH SIGLEC6 SKA1 SKA3 SLC14A1 SLC16A11 SLC18A2 SLC24A4 SLC25A27 SLC26A8 SLC46A2 SLC4A5 SLC5A2 SLC5A4 SLC6A4 SOSTDC1 SPAG8 SPATA18 SPHK1 SPOCK1 SPRED3 STEAP1B STMND1 SYBU SYNDIG1L TCF21 THSD7B TICRR TMED7 TMEM100 TMEM132C TMEM132E TMEM158 TMEM163 TNXB TPPP2 TREH TRMT9B TROAP TSNAXIP1 TTK TUBB1 TWIST1 UCN2 UHRF1 VEGFD VEPH1 VIPR1 VWA3A WFDC6 WIF1 WNT11 XIRP1 ZBTB16 ZDHHC11B ZIC2 ZIC5 ZMYND10 ZSCAN4
Column: medi-102-e35481-s004.xlsx-Sheet1-Table_S4_Immune-associated_DEGs_between_the_low-risk_and_high-risk_groups

Paper: PMC10627637
